Paper: PMC11752772
Gene lists read by software from the paper's tables and supplementary files (Rummagene). Names were converted to human gene symbols, whatever the organism studied; row order is not kept.

Column: 40001_2025_2277_MOESM1_ESM.docx-0-Genes
Genes (30): ZDHHC13, ZDHHC23, PPT2, ABHD17C, ZDHHC22, LYPLA2, ZDHHC17, ZDHHC4, LYPLA1, ZDHHC9, ZDHHC12, ZDHHC19, ZDHHC24, ZDHHC2, ZDHHC7, ABHD17B, ZDHHC1, ZDHHC14, ZDHHC6, PPT1, ZDHHC18, ABHD17A, ZDHHC20, ZDHHC16, ZDHHC5, ZDHHC15, ZDHHC8, ZDHHC11, ZDHHC3, ZDHHC21

Column: 40001_2025_2277_MOESM2_ESM.docx-0-Gene
Genes (17): ZDHHC18, ZDHHC22, LYPLA1, ZDHHC24, ZDHHC2, LYPLA2, ZDHHC15, ZDHHC6, ZDHHC17, ZDHHC20, ZDHHC4, ZDHHC14, ZDHHC3, ZDHHC23, PPT1, ZDHHC12, ZDHHC5
